Paper: PMC7272256
Gene lists read by software from the paper's tables and supplementary files (Rummagene). Names were converted to human gene symbols, whatever the organism studied; row order is not kept.

Column: v1.xml-Table_3-Gene
Genes (28): EPCAM, RNASEH2B, FBLIM1, FAS, C7, DCLRE1C, GATA2, IL7R, ADA, GINS1, DNMT3B, FOXP3, IKBKG, IL2RG, TNFRSF1A, HTR1A, ZAP70, TTC7A, CYBB, BTK, JAK3, IL10RB, ITGB2, DOCK8, GFI1, MEFV, PRKDC, CD40LG
